Gene lists read by software from the paper's tables and supplementary files (Rummagene). Names were converted to human gene symbols, whatever the organism studied; row order is not kept.

Genes (6): CSMD3, DNAH5, MUC16, SYNE1, TP53, TTN
Column: tcr-12-05-1165.pdf-7-Unnamed_0

Genes (6): FLG, KMT2D, MUC16, PCLO, TP53, TTN
Column: tcr-12-05-1165.pdf-7-1282

Genes (10): CSMD1, CSMD3, DNAH5, EYS, LRP1B, MUC16, NFE2L2, SPTA1, SYNE1, TTN
Column: tcr-12-05-1165.pdf-7-TP53

Genes (13): CSMD3, DNAH5, EYS, FAT3, FLG, LAMA1, LRP1B, MUC16, NFE2L2, PCLO, SPTA1, SYNE1, TTN
Column: tcr-12-05-1165.pdf-8-TP53

Genes (14): CSMD3, DNAH5, FAT3, FLG, KMT2D, MUC16, MUC4, NBEA, PCLO, PKHD1L1, RYR2, SYNE1, TTN, ZNF804B
Column: tcr-12-05-1165.pdf-8-TP53_1

Genes (19): CNTNAP5, CSMD3, DNAH5, EYS, FAT3, FAT4, FLG, HMCN1, LAMA1, MUC16, MUC5B, OBSCN, PCLO, PEG3, RYR2, SACS, SYNE1, TP53, TTN
Column: tcr-12-05-1165.pdf-9-MUC4

Genes (22): ADGRV1, ARID1A, COL11A1, CSMD3, DNAH10, FAT3, FLG, HMCN1, KMT2D, LRP1B, MUC16, MUC17, MUC4, NBEA, NOTCH1, PCLO, PKHD1L1, RYR2, TP53, TRRAP, TTN, ZNF804B
Column: tcr-12-05-1165.pdf-9-USH2A

Genes (9): ADGRV1, ARID1A, DNAH10, DNAH5, HMCN1, LRP1B, MUC17, RYR2, ZNF804B
Column: tcr-12-05-1165.pdf-9-SYNE1

Paper: PMC10248560
